Paper: PMC12549897
Gene lists read by software from the paper's tables and supplementary files (Rummagene). Names were converted to human gene symbols, whatever the organism studied; row order is not kept.

Column: 41598_2025_21123_MOESM2_ESM.xlsx-qRT-PCR_Primer_Sequences-Gene_name
Genes (10): ABCB9 ABCC1 ABCG1 ACAP2 ACVR1 ATF6 C6orf136 CD4 CSNK2A2 GAPDH

Column: 41598_2025_21123_MOESM3_ESM.xlsx-Sheet1-Apoptosis
Genes (567): AATF ABL1 ACAA2 ACKR3 ACVR1 ACVR1B ADORA1 AEN AGT AGTR2 AIFM1 AKT1 ANXA6 APAF1 APPL1 AR ARHGEF2 ARL6IP5 ARMC10 ARRB2 ASAH2 ATF3 ATF4 ATM ATP2A1 ATP2A3 ATP5IF1 AVP BAD BAG3 BAG5 BAG6 BAK1 BAX BBC3 BCAP31 BCL10 BCL2 BCL2A1 BCL2L1 BCL2L10 BCL2L11 BCL2L12 BCL2L14 BCL2L2 BCL3 BCLAF1 BDKRB2 BDNF BECN1 BID BIK BIRC6 BLOC1S2 BMF BMP4 BMP5 BMPR1B BNIP3 BNIP3L BOK BRCA1 BRCA2 BRSK2 BTK CAAP1 CASP1 CASP10 CASP12 CASP2 CASP3 CASP4 CASP5 CASP8 CASP8AP2 CASP9 CAV1 CCAR2 CCK CD14 CD24 CD27 CD28 CD38 CD3E CD44 CD5 CD70 CD74 CDIP1 CDKN1A CDKN2D CEBPB CFLAR CHAC1 CHCHD10 CHEK2 CIB1 CIDEB CLU COA8 COL2A1 CRADD CREB3 CREB3L1 CRH CRIP1 CSF2 CSNK2A1 CSNK2A2 CTH CTNNA1 CTSC CTTN CUL1 CUL2 CUL3 CUL4A CUL5 CX3CL1 CX3CR1 CXCL12 CYLD CYP1B1 DAB2IP DAP DAP3 DAPK1 DAPK2 DAPK3 DAPL1 DAXX DBH DCC DDIAS DDIT3 DDIT4 DDX3X DDX47 DDX5 DEDD DEDD2 DELE1 DEPTOR DIABLO DIDO1 DNAJA1 DNAJC10 DNM1L DPF2 DYRK2 E2F1 E2F2 EDA2R EIF2AK3 ELL3 ENO1 EP300 EPHA2 EPO ERBB3 ERCC6 ERN1 ERN2 ERO1A ERP29 EYA1 EYA2 EYA3 EYA4 FADD FAF1 FAIM FAIM2 FAM162A FAS FASLG FASTK FBH1 FBXW7 FEM1B FGA FGB FGF10 FGFR1 FGFR3 FGG FHIT FIGNL1 FIS1 FNIP2 FSTL1 FXN FYN FZD9 G0S2 GABARAP GATA1 GATA4 GCLM GDNF GFRAL GGCT GHITM GNAI2 GNAI3 GPER1 GPX1 GRINA GSDME GSK3A GSK3B GSKIP GSTP1 GZMB HDAC1 HERPUD1 HGF HIC1 HIF1A HINT1 HIP1 HIP1R HIPK1 HIPK2 HMGB2 HMOX1 HNRNPK HRAS HRK HSPA1A HSPA1B HSPB1 HTRA2 HTT HYAL2 HYOU1 ICAM1 IFI16 IFI27 IFI27L1 IFI27L2 IFI6 IFNB1 IFNG IGF1 IKBKE IL12A IL19 IL1A IL1B IL2 IL20RA IL33 IL4 IL6R IL7 INCA1 ING2 ING5 INHBA INHBB INS ITGA6 ITGAM ITGAV ITM2C ITPR1 ITPRIP IVNS1ABP JAK2 JMY JUN KDM1A KITLG KRT18 KRT8 LCK LGALS12 LGALS3 LRRK2 LTBR LY96 MADD MAEL MAGEA3 MAP2K5 MAP3K5 MAPK7 MAPK8 MAPK8IP1 MAPK8IP2 MAPK9 MARCHF7 MAZ MCL1 MDM2 MELK MFF MIF MKNK2 MLH1 MLLT11 MMP9 MNT MOAP1 MPV17L MSH2 MSH6 MSX1 MUC1 MUL1 MYBBP1A NACC2 NANOS3 NBN NCK1 NCK2 NDUFA13 NDUFS3 NFATC4 NFE2L2 NGF NGFR NHERF1 NKX3-1 NLE1 NME5 NMT1 NOC2L NOG NOL3 NONO NOS3 NOX1 NR4A2 NUPR1 OPA1 P2RX4 P2RX7 P4HB PAK2 PAK5 PARK7 PARP1 PARP2 PAWR PCGF2 PDCD10 PDCD5 PDCD6 PDIA3 PDK1 PDK2 PDPK1 PDX1 PEA15 PELI3 PERP PF4 PHIP PHLDA3 PIAS4 PIDD1 PIH1D1 PIK3R1 PINK1 PLAGL2 PLAUR PLEKHF1 PLSCR3 PMAIP1 PML POLB POU4F1 POU4F2 PPARD PPIA PPIF PPM1F PPP1CA PPP1R13B PPP1R15A PPP2R1B PPP3CC PPP3R1 PRDX2 PRELID1 PRKCA PRKCD PRKDC PRKN PRKRA PRODH PSEN1 PSMD10 PSME3 PTEN PTGIS PTH PTPMT1 PTPN1 PTPN2 PTPRC PTTG1IP PYCARD QARS1 RACK1 RAF1 RB1 RB1CC1 RBCK1 RELA RET RFFL RHOT1 RHOT2 RIPK1 RIPK3 RNF183 RNF186 RNF34 RNF41 RPL11 RPL26 RPS27L RPS3 RPS6KB1 RPS7 RRP8 RTKN2 RTL10 S100A8 S100A9 SCG2 SCN2A SCRT2 SELENOK SELENOS SENP1 SEPTIN4 SERINC3 SERPINE1 SFPQ SFRP1 SFRP2 SGMS1 SGPL1 SGPP1 SH3RF1 SHH SHISA5 SIAH1 SIAH2 SIRT1 SIVA1 SKIL SLC25A5 SLC35F6 SMAD3 SNAI1 SNAI2 SNW1 SOD1 SOD2 SORT1 SP100 SRC SRPX SST SSTR3 STK11 STK24 STK25 STK3 STK4 STRADB STX4 STYXL1 SYVN1 TAF9 TAF9B TCF7L2 TERT TFDP1 TFDP2 TFPT TGFB1 TGFB2 TGFBR1 THBS1 TICAM1 TICAM2 TIMM50 TIMP3 TLR3 TLR4 TM2D1 TMBIM1 TMBIM6 TMC8 TMEM102 TMEM109 TMEM117 TMEM14A TMEM161A TNF TNFAIP3 TNFRSF10A TNFRSF10B TNFRSF10C TNFRSF12A TNFRSF1A TNFRSF1B TNFRSF25 TNFSF10 TNFSF12 TOPORS TP53 TP53BP2 TP63 TP73 TPD52L1 TPT1 TRADD TRAF1 TRAF2 TRAF7 TRAP1 TRIAP1 TRIB3 TRIM32 TRIM39 TXNDC12 TYROBP UACA UBB UBE2K UBE4B UBQLN1 UMOD UNC5B URI1 USP28 USP47 VDAC2 VNN1 WDR35 WNT4 WWOX XBP1 YAP1 YBX3 YWHAB YWHAE YWHAG YWHAH YWHAQ YWHAZ ZC3HC1 ZDHHC3 ZMYND11 ZNF205 ZNF385A ZNF385B ZNF622 ZSWIM2

Column: 41598_2025_21123_MOESM3_ESM.xlsx-Sheet1-Pyroptosis
Genes (51): AIM2 BAK1 BAX CASP1 CASP3 CASP4 CASP5 CASP6 CASP8 CASP9 CHMP2A CHMP2B CHMP3 CHMP4A CHMP4B CHMP4C CHMP6 CHMP7 CYCS ELANE GPX4 GSDMA GSDMB GSDMC GSDMD GSDME GZMB HMGB1 IL18 IL1A IL1B IL6 IRF1 IRF2 NLRC4 NLRP1 NLRP2 NLRP3 NLRP6 NLRP7 NOD1 NOD2 PJVK PLCG1 PRKACA PYCARD SCAF11 TIRAP TNF TP53 TP63

Column: 41598_2025_21123_MOESM3_ESM.xlsx-Sheet1-Ferroptosis
Genes (276): ABCC1 ABCC5 ABHD12 ACACA ACO1 ACSF2 ACSL1 ACSL3 ACSL4 ACSL5 ACSL6 ACVR1B ADAM23 AGPS AIFM2 AKR1C1 AKR1C2 AKR1C3 ALOX12 ALOX12B ALOX15 ALOX15B ALOX5 ALOXE3 ANO6 AR ARF6 ATF2 ATF3 ATF4 ATG5 ATG7 ATM ATP5MC3 BACH1 BAP1 BCAT2 BECN1 BEX1 BMAL1 BRD4 BRD7 CA9 CAMKK2 CARS1 CAV1 CBS CCDC6 CD44 CD82 CDC25A CDH1 CDKN1A CDKN2A CDO1 CGAS CHAC1 CHMP5 CHMP6 CIRBP CISD1 CISD2 CISD3 CLTRN COPZ1 CP CPEB1 CRYAB CS CYB5R1 CYBB CYGB DDR2 DECR1 DHODH DLD DNAJB6 DPP4 ECH1 EGFR EGLN2 ELAVL1 ELOVL5 EMC2 ETV4 EZH2 FABP4 FADS1 FADS2 FANCD2 FAR1 FBXW7 FDFT1 FH FTH1 FTL FTMT FXN FZD7 G6PD GALNT14 GCH1 GCLC GCLM GDF15 GJA1 GLRX5 GLS2 GOT1 GPX4 GSK3B GSS GSTM1 GSTZ1 HCAR1 HDDC3 HELLS HIF1A HMGB1 HMGCR HMOX1 HSBP1 HSF1 HSPA5 HSPB1 IDH1 IDH2 IFNG IL1B IL6 IREB2 ISCU KDM3B KDM4A KDM5A KDM5C KDM6B KEAP1 KIF20A KLF2 KLHDC3 LAMP2 LCN2 LIFR LONP1 LPCAT3 MAP1LC3A MAP1LC3B MAP1LC3C MAPK1 MAPK3 MAPK8 MDM2 MDM4 MEF2C METTL14 MGST1 MIB1 MICU1 MIOX MPC1 MT1G MTDH MTF1 MUC1 MYB MYCN NCOA4 NEDD4 NEDD4L NF2 NFE2L2 NFS1 NOX1 NOX4 NQO1 NUPR1 OTUB1 PANX1 PANX2 PAQR3 PARK7 PCBP1 PCBP2 PDK4 PDSS2 PEBP1 PEDS1 PEX10 PEX12 PEX2 PEX3 PGD PHKG2 PIEZO1 PIR PLA2G6 PML POR PPARA PRDX6 PRKAA1 PRKAA2 PRKCA PRNP PROM2 PTGS2 PTPN18 PTPN6 QSOX1 RARRES2 RB1 RBMS1 RPL8 RRM2 SAT1 SAT2 SCD SESN2 SIAH2 SIRT1 SIRT3 SIRT6 SLC11A2 SLC16A1 SLC1A5 SLC25A28 SLC39A14 SLC39A7 SLC39A8 SLC3A2 SLC40A1 SLC7A11 SMG9 SMPD1 SNCA SOCS1 SOX2 SQLE SQSTM1 SRC SREBF1 SREBF2 SRSF9 STAT3 STEAP3 STING1 STK11 SUV39H1 TAFAZZIN TF TFAM TFAP2A TFRC TGFBR1 TLR4 TMBIM4 TNFAIP3 TP53 TP63 TRIB2 TRIM26 TRIM46 TSC1 TYRO3 USP11 USP35 VCP VDAC2 VDAC3 WWTR1 YAP1 YTHDC2 YY1AP1 ZEB1 ZFP36

Column: 41598_2025_21123_MOESM3_ESM.xlsx-Sheet1-Autophagy
Genes (365): ABL1 ABL2 ACER2 ADRA1A ADRB2 AKT1 AMBRA1 ATF6 ATG101 ATG13 ATG14 ATG2A ATG2B ATG5 ATG7 ATM ATP13A2 ATP6V0A1 ATP6V0A2 ATP6V0B ATP6V0C ATP6V0D1 ATP6V0D2 ATP6V0E1 ATP6V0E2 ATP6V1A ATP6V1B1 ATP6V1B2 ATP6V1C1 ATP6V1C2 ATP6V1D ATP6V1E1 ATP6V1E2 ATP6V1G1 ATP6V1G2 ATP6V1H AUP1 BAD BAG3 BCL2 BCL2L11 BECN1 BMF BNIP3 BNIP3L BOK C9orf72 CALCOCO2 CAMKK2 CAPN1 CAPNS1 CASP1 CASP3 CDC37 CDK5 CDK5R1 CHMP4A CHMP4B CISD2 CLEC16A CLN3 CLU CPTP CSNK2A2 CTSA CTTN DAP DAPK1 DAPK2 DAPK3 DAPL1 DCN DDIT3 DDRGK1 DEPDC5 DEPP1 DHRSX DNM1L DRAM1 DRAM2 EEF1A1 EEF1A2 EIF2AK4 EIF4G1 EIF4G2 ELAPOR1 EP300 EPM2A ERCC4 ERN1 EXOC1 EXOC4 EXOC7 EXOC8 FBXL2 FBXO7 FBXW7 FEZ1 FEZ2 FLCN FOXK1 FOXK2 FOXO1 FOXO3 FTH1 FTL FYCO1 FZD5 GAPDH GATA4 GBA1 GFAP GNAI3 GOLGA2 GPR137 GPR137B GPSM1 GSK3A GSK3B HAX1 HDAC6 HERC1 HGF HIF1A HMGB1 HMOX1 HSP90AA1 HSPA8 HSPB1 HSPB8 HTR2B HTRA2 HTT HUWE1 IFI16 IFNG IKBKG IL10 IL10RA IL4 IRGM ITPR1 KAT5 KAT8 KDM4A KDR KEAP1 KIF25 KLHL22 KLHL3 LACRT LAMP1 LAMP2 LAMP3 LAMTOR1 LAMTOR2 LAMTOR3 LAMTOR4 LAMTOR5 LARP1 LEP LEPR LGALS8 LRRK2 LRSAM1 LZTS1 MAP1LC3A MAP1LC3B MAP1LC3C MAP3K7 MAPK15 MAPK3 MAPK8 MAPT MCL1 MEFV MET MFN2 MFSD8 MID2 MLST8 MT3 MTCL1 MTCL2 MTCL3 MTDH MTM1 MTMR3 MTMR4 MTMR8 MTMR9 MTOR NCOA4 NEDD4 NLRP6 NOD1 NOD2 NPC1 NPRL2 NRBP2 NUPR1 OPTN ORMDL3 OSBPL7 PAFAH1B2 PARK7 PHB2 PHF23 PIK3C2A PIK3C3 PIK3CA PIK3CB PIK3R2 PIM2 PINK1 PIP4K2A PIP4K2B PIP4K2C PJVK PLEKHF1 PLK2 PLK3 POLDIP2 PRKAA1 PRKAA2 PRKAB1 PRKAB2 PRKACA PRKAG1 PRKAG2 PRKAG3 PRKD1 PRKN PSAP PTPN22 PYCARD QSOX1 RAB39B RAB3GAP1 RAB3GAP2 RAB7A RAB8A RALB RASIP1 RB1CC1 RETREG1 RETREG3 RHEB RIPK2 RMC1 RNF152 RNF41 RNF5 ROCK1 RPTOR RRAGA RRAGB RRAGC RRAGD RUBCN RUFY4 SCFD1 SCOC SEC22B SESN1 SESN2 SESN3 SH3BP4 SH3GLB1 SIRT1 SIRT2 SLC38A9 SMCR8 SMG1 SNCA SNRNP70 SNX32 SNX5 SNX6 SPTLC1 SPTLC2 SQSTM1 SREBF1 SREBF2 STAT3 STBD1 STING1 STK11 STUB1 SUPT5H SVIP SYNPO2 TAB2 TAB3 TBC1D14 TBC1D25 TBK1 TEX264 TFEB TICAM1 TIGAR TLK2 TMEM150A TMEM150B TMEM150C TMEM39A TMEM39B TMEM59 TOMM7 TP53 TP53INP1 TP53INP2 TPCN1 TPCN2 TREM2 TRIB3 TRIM13 TRIM14 TRIM21 TRIM22 TRIM27 TRIM34 TRIM38 TRIM5 TRIM6 TRIM65 TRIM68 TRIM8 TRIML1 TRIML2 TSC1 TSC2 TSPO UBA5 UBQLN1 UBQLN2 UBQLN4 UCHL1 UFC1 UFL1 UFM1 ULK1 USP10 USP13 USP30 USP33 USP36 UVRAG VDAC1 VPS13C VPS13D VPS26A VPS26B VPS35 WAC WASHC1 WDFY3 WDR24 WDR41 WDR6 WDR81 WIPI2 ZC3H12A ZKSCAN3 ZMPSTE24

Column: 41598_2025_21123_MOESM3_ESM.xlsx-Sheet1-Necroptosis
Genes (94): AIFM1 ALOX15 BAX BCL2 BID BIRC2 BIRC3 CAMK2B CAPN1 CAPN2 CASP1 CASP8 CFLAR CHMP1A CHMP2A CHMP2B CHMP4A CHMP4B CHMP4C CHMP5 CHMP6 CHMP7 CYBB CYLD DNM1L EIF2AK2 FADD FAF1 FAS FASLG FTH1 FTL GLUD1 GLUD2 HMGB1 HSP90AA1 IFNAR1 IFNAR2 IFNB1 IFNG IFNGR1 IFNGR2 IL1A IL1B IL33 IRF9 JAK1 JAK2 JAK3 MAPK8 MLKL NLRP3 PARP1 PGAM5 PLA2G4A PPIA PPID PYCARD RBCK1 RIPK1 RIPK3 RNF31 SHARPIN SMPD1 SPATA2 SQSTM1 STAT1 STAT2 STAT3 STAT4 STAT5A STAT5B STAT6 TICAM1 TLR3 TLR4 TNF TNFAIP3 TNFRSF10A TNFRSF10B TNFRSF1A TNFSF10 TRADD TRAF2 TRAF5 TRPM7 TYK2 USP21 VDAC1 VDAC2 VDAC3 VPS4A XIAP ZBP1

Column: 41598_2025_21123_MOESM3_ESM.xlsx-Sheet1-Cuproptosis
Genes (48): ARID1A ATP7A ATP7B C6orf136 CALCOCO2 CD274 CDK5RAP1 CDKN2A CISD1 DBT DLAT DLD DLST DNA2 ELP3 ETFDH FDX1 GCSH GLRX5 GLS GPX4 HMGB1 HSPA1A HSPA1B HSPD1 ISCA2 LIAS LIPT1 LIPT2 MTF1 NFE2L2 NLRP2 NLRP3 NLRP7 NTHL1 PDHA1 PDHB PDHX POLD1 POLE PPAT RTEL1 SERPINE1 SLC25A3 SLC27A5 SLC31A1 SQSTM1 TAX1BP1

Column: 41598_2025_21123_MOESM3_ESM.xlsx-Sheet1-Parthanatos
Genes (32): ADPRS AIFM1 AIMP2 CAST CUL4A CYBB DCAF10 DDB1 DIABLO ESR1 ESR2 FEN1 GPX4 HK1 HSPA1A MAPK8 MCL1 MIF NAMPT NAT10 NCF1 OGG1 OTUD1 PARP1 PTEN RAB33A RIPK1 RNF146 SIRT1 SQSTM1 STING1 TOMM20

Column: 41598_2025_21123_MOESM3_ESM.xlsx-Sheet1-Entotic_cell_death
Genes (23): ATG5 ATG7 BECN1 CDC42 CDH1 CTNNA1 CYBB DIAPH1 EZR GZMB LAMP1 LPAR2 MAP1LC3A MRTFA MTOR MYH14 RHOA RND3 RNF146 RUBCN TNFSF10 TP53 UVRAG

Column: 41598_2025_21123_MOESM3_ESM.xlsx-Sheet1-PANoptosis
Genes (22): AIM2 CASP1 CASP6 CASP8 CDK1 DNM1L FADD IFNG MAPK1 MAPK3 MEFV NFS1 NINJ1 NLRP3 PYCARD RIPK1 RIPK3 SAMHD1 STING1 TNF TUG1 ZBP1

Column: 41598_2025_21123_MOESM3_ESM.xlsx-Sheet1-Lysosome-dependent_cell_death
Genes (219): ABCA2 ABCB9 ACP2 ACP5 ADGRE2 AGA AP1B1 AP1G1 AP1M1 AP1M2 AP1S1 AP1S2 AP1S3 AP3B1 AP3B2 AP3D1 AP3M1 AP3M2 AP3S1 AP3S2 AP4B1 AP4E1 AP4M1 AP4S1 ARF1 ARL8B ARSA ARSB ARSG ASAH1 ATP10B ATP13A2 ATP6AP1 ATP6V0A1 ATP6V0A2 ATP6V0A4 ATP6V0B ATP6V0C ATP6V0D1 ATP6V0D2 ATP6V1H BLK BLOC1S1 BLOC1S2 BORCS5 BORCS6 BTK CBL CD164 CD300A CD63 CD68 CD84 CHGA CLN3 CLN5 CLNK CLTA CLTB CLTC CLTCL1 CLU CPLX2 CTNS CTSA CTSB CTSC CTSD CTSE CTSF CTSG CTSH CTSK CTSL CTSO CTSS CTSV CTSW CTSZ DEF8 DNASE2 DNASE2B ENTPD4 FER FERRY3 FES FGR FLCN FOXF1 FTH1 FTL FUCA1 GAA GAB2 GALC GALNS GATA2 GBA1 GCC2 GGA1 GGA2 GGA3 GLA GLB1 GM2A GNPTAB GNPTG GNS GUSB HDAC6 HEXA HEXB HGS HGSNAT HMOX1 HPS6 HSPA8 HYAL1 IDS IDUA IGF2R IL13 IL13RA2 IL4 IL4R KIF1B KIT KXD1 LAMP1 LAMP2 LAMP3 LAMTOR1 LAPTM4A LAPTM4B LAPTM5 LAT LAT2 LGALS9 LGMN LIPA LRRK2 LYN M6PR MAN2B1 MANBA MAP1LC3A MAP6 MCOLN1 MFSD8 MILR1 MRGPRX2 MT3 MYH9 NAGA NAGLU NAGPA NAPSA NCOA4 NDEL1 NEDD4 NEU1 NPC1 NPC2 NR4A3 PDPK1 PIK3C3 PIK3CD PIK3CG PIP4K2A PIP4K2B PIP4P1 PLA2G15 PLA2G3 PLEKHM1 PLEKHM2 PPT1 PPT2 PSAP PSAPL1 PTGDR PTGDS RAB34 RAB3A RAB7A RAC2 RUBCNL S100A13 SCARB2 SGSH SLC11A1 SLC11A2 SLC17A5 SMPD1 SNAP23 SNAPIN SNX16 SNX4 SORL1 SORT1 SPAG9 SPHK2 SQSTM1 STXBP1 STXBP2 SUMF1 SYK SYTL4 TCIRG1 TFEB TMEM106B TPP1 TSLIG3A UNC13D VAMP7 VAMP8 VPS33A VPS33B VPS4A ZFYVE16

Column: 41598_2025_21123_MOESM3_ESM.xlsx-Sheet1-Alkaliptosis
Genes (14): ACSS2 ATP6V0D1 CA9 CALCOCO2 CHUK GPX4 HMGB1 IKBKB IKBKG NFKB1 RELA SQSTM1 STAT3 TAX1BP1

Column: 41598_2025_21123_MOESM3_ESM.xlsx-Sheet1-Oxeiptosis
Genes (20): AIFM1 AIRE CASP8 CHCHD4 CUL3 FADD FLNC IKBKE KEAP1 OTUD1 PGAM4 PGAM5 RAD23B RIPK1 RNF31 SHARPIN TBK1 TMEM165 TNF TNFRSF1A

Column: 41598_2025_21123_MOESM3_ESM.xlsx-Sheet1-NETosis
Genes (96): ADA2 AGER AKT1 C5 C5AR1 CAMP CDC42 CDK6 CGAS CHIT1 CLEC5A CSF3 CTSG CXCL1 CXCL8 CXCR2 CYBB DDIT4 DUOX2 ELANE ERN1 F12 F3 FAS FCGR2A FCGR3A FN1 GSDMB GSDMD HABP2 HIF1A HMGB1 IL17A IL1B IL33 IL6 IL9 INPP5D IRF5 ITGA2B ITGB2 KCNN3 KLF2 LRG1 MAP3K7 MDK MIA MIF MMP1 MMP2 MMP9 MPO MYD88 NLRP3 NOX1 NOX3 NOX4 NR1H4 ORM1 P2RY14 PADI4 PDE4A PFKL PIK3CD PIK3CG PLA2G7 PLAUR PRKCA PRKCB PRKCZ PROC PRTN3 PTEN PTK2B PTPN22 RIPK1 S100A11 S100A8 S100A9 SDC1 SELL SELP SERPINA1 SERPINB1 SLC44A2 SLC8A1 STAT1 SYK TGFB1 TLR2 TLR7 TLR8 TNF TNFSF10 TRAF3IP2 VWF

Column: 41598_2025_21123_MOESM3_ESM.xlsx-Sheet1-Immunogenic_cell_death
Genes (34): ATG5 BAX CALR CASP1 CASP8 CD4 CD8A CD8B CXCR3 EIF2AK3 ENTPD1 FOXP3 HMGB1 HSP90AA1 IFNA1 IFNB1 IFNG IFNGR1 IL10 IL17A IL17RA IL1B IL1R1 IL6 LY96 MYD88 NLRP3 NT5E P2RX7 PDIA3 PIK3CA PRF1 TLR4 TNF

Column: 41598_2025_21123_MOESM3_ESM.xlsx-Sheet1-Anoikis
Genes (321): ABHD2 ABHD4 ABL1 ADCY10 AFP AKT1 AKT2 AKT3 ANGPTL2 ANGPTL4 ANKRD13C ANXA5 APOBEC3G AR ARHGEF7 ATF4 BAD BAG1 BAK1 BAX BCAR1 BCL2 BCL2L1 BCL2L11 BCL2L15 BDNF BID BIRC3 BIRC5 BMF BMP6 BNIP3 BNIP3L BRAF BRCA2 BRMS1 BSG BST2 CALR CASP10 CASP3 CASP6 CASP8 CASP9 CAV1 CBL CCAR2 CCDC178 CCN1 CCN2 CCN6 CCND1 CCR7 CD151 CD24 CD36 CD44 CD63 CDCP1 CDH1 CDH2 CDH3 CDK11A CDK11B CDKN1A CDKN1B CDKN2A CDKN3 CEACAM1 CEACAM3 CEACAM5 CEACAM6 CEBPB CEMIP CFLAR CHEK2 CLDN1 CLU COL13A1 COL4A2 CPEB2 CPT1A CRYAB CSNK2A1 CSPG4 CTNNB1 CTNND1 CTTN CXCL12 CXCL8 CXCR4 CYCS DAP3 DAPK1 DAPK2 DOCK1 E2F1 EDA2R EDIL3 EEF1A1 EEF2K EGF EGFR EIF2AK3 ELANE ELK1 EPHA2 EPHB6 ERBB2 ETV4 EZH2 FADD FAS FASLG FASN FGF2 FN1 GDF2 GLI2 GLO1 GLUD1 GRHL2 HAVCR2 HGF HIF1A HK2 HMCN1 HMGA1 HMOX1 HRAS HRC HSP90B1 HTRA1 IFI27 IGF1 IGF1R IL17A IL1RAP IL6 ILK INHBB IQGAP1 ITGA2 ITGA3 ITGA4 ITGA5 ITGA6 ITGA8 ITGAV ITGB1 ITGB3 ITGB4 ITPRIP KDM3A KDR KL KLF12 KRAS LAMA3 LAMB3 LAMC2 LATS1 LGALS1 LGALS3 LMO3 LPAR1 LRP1 LTB4R2 LTF MAP2K1 MAPK1 MAPK11 MAPK3 MAPK8 MAVS MCL1 MDM2 MEGF11 MET MGAT5 MMP11 MMP13 MMP2 MMP9 MNX1 MSLN MTA1 MTDH MTOR MUC1 MYBBP1A MYC MYH9 MYO5A NAT1 NFE2L2 NOTCH1 NOTCH3 NOX4 NQO1 NRAS NTF3 NTRK1 NTRK2 OLFM3 PAK1 PAK2 PAK3 PAK4 PARP1 PBK PDCD4 PDGFB PDGFRB PDK4 PHLDA2 PIK3CA PIK3CB PIK3CG PIK3R1 PIK3R2 PIK3R3 PIN1 PLAT PLAU PLAUR PLG PLK1 PPARG PPP1R13B PPP2CA PPP2R1A PPP2R2A PPP2R2D PPP2R5A PRDX4 PRKACA PRKCA PRKCI PRKCQ PRP4K PTEN PTGS2 PTHLH PTK2 PTK2B PTK6 PTPN1 PTPN11 PTRH2 PYCARD RAC1 RAD9A RAF1 RANBP9 RB1 RBL2 RELA RHOA RHOB RHOG RIPK1 ROCK1 RPS6KB1 S100A4 SATB1 SDCBP SEMA7A SERPINA1 SESN1 SESN2 SESN3 SFN SHC1 SIK1 SIK2 SIRPA SIRT1 SIRT3 SKP2 SLC2A1 SMAD4 SNAI2 SOD2 SP1 SPIB SPINK1 SRC STAT3 STK11 TCF7L2 TGFB1 THBS1 TIMP1 TLE1 TLE5 TLN1 TLR3 TNFRSF10B TNFRSF12A TNFRSF1A TNFSF10 TP53 TPM1 TRAF2 TRIM31 TSG101 TUBB3 TWIST1 UBE2C VEGFA VPS37A VTN XIAP YAP1 YWHAZ ZBTB7A ZEB1 ZEB2 ZNF304 ZNF32

Column: 41598_2025_21123_MOESM3_ESM.xlsx-Sheet1-Paraptosis
Genes (65): ADGRG1 AKT1 ATF6 ATP23 CAMK2B CASP3 CASP4 CASP7 CASP9 CCR4 CDK4 CDKN3 CFD CSF1 CTDSP2 DDIT3 DSTYK EIF2S1 ERN1 G6PC2 GPR15 GPR153 HACD2 HSPA5 HSPB8 IGF1R INSRR ITPR3 LCK LPAR1 MAP2K2 MAPK1 MAPK14 MAPK8 MARK4 MCU MKNK2 MYLK NFKB1 NT5C PDCD5 PDCD6IP PEBP1 PHB1 PI4KB PLPP2 PPP3CA PRAG1 PRKACG PRKAG3 RGR RNF181 RYR1 RYR2 SSTR3 SSTR5 TAAR5 TAAR9 TNFRSF19 TNK2 TP53 UBE2U UQCRC1 USP10 XBP1

Column: 41598_2025_21123_MOESM3_ESM.xlsx-Sheet1-Methuosis
Genes (8): ARF6 CD99 CSNK2A1 GIT1 MET MTOR PFKFB3 RAC1

Column: 41598_2025_21123_MOESM3_ESM.xlsx-Sheet1-Entosis
Genes (25): AR AURKA CTNNA1 CTTN CXCL8 DIAPH1 EZR FOXO1 GZMB KIF2C LAMP1 LPAR2 MAP1LC3A MCOLN1 MRTFA MTOR MTUS2 PCK2 PIKFYVE PTK2 RHOA RND3 ROCK1 TNFSF10 TP53

Column: 41598_2025_21123_MOESM3_ESM.xlsx-Sheet1-Disulfidptosis
Genes (906): ABCC12 ABCG1 ACACB ACADVL ACAP2 ACOT2 ACSM5 ACTB ACTN4 ACTR1A ADAM15 ADAM17 ADAM22 ADAMTSL3 ADD1 ADGRA3 ADGRB3 ADGRL4 ADM AEN AFAP1 AFF1 AFF2 AFTPH AGBL3 AGXT2 AK5 AKAP14 AKIRIN1 AKT2 ALDH3A2 ALKAL1 AMACR AMPD1 AMZ2 ANGPTL6 ANKHD1-EIF4EBP3 ANKLE2 ANKRD16 ANKRD39 ANO8 ANOS1 ANTXR1 ANTXR2 AP1G1 AP1M1 AP3B1 APBA1 APEX2 APIP APOL4 APRT AQP6 AQR ARC ARHGAP12 ARHGAP31 ARHGEF7 ARL3 ARSD ART1 ASB10 ASB6 ASB9 ATAD3A ATG13 ATP1A3 ATP5IF1 ATP5MG ATP5MGL ATP5MK ATP6AP1 ATP6V0A2 ATP6V1A ATP7B ATRX ATXN1L B2M B4GALT3 BACH2 BANF2 BBOF1 BCAS3 BCL2L2 BCLAF1 BFAR BHMT2 BPI BTG2 C12orf75 C16orf96 C1orf74 C20orf202 C7orf57 C8B C9orf72 CA11 CACFD1 CACNA1C CALB1 CAPSL CAPZB CASP14 CBY3 CCDC149 CCDC158 CCDC184 CCDC30 CCDC61 CCDC70 CCL7 CCL8 CCM2 CCNC CCNE1 CCT5 CCT6A CD200R1 CD2AP CD79A CDC23 CDC25B CDC42BPA CDK18 CDKN2AIP CDT1 CDYL CENPH CENPI CENPL CENPO CENPW CEP15 CEP192 CEP295 CEP85L CEPT1 CER1 CERS3 CERT1 CES3 CFAP100 CFAP157 CFAP418 CFAP65 CFAP73 CFDP1 CGREF1 CHD1L CHLSN CHRNA5 CHST4 CIB4 CIMAP3 CIMIP2A CIRBP CISD1 CLDN18 CLIC5 CLIP2 CMAS CNIH4 CNTNAP1 CNTRL COG2 COG5 COL4A3 COPE CORO1C CORO2B CPM CPZ CRCP CSNK2B CST7 CST9L CTBP1 CTIF CTLA4 CWC22 CXCL13 CYB561D1 CYB5B CYLC1 CYLC2 CYP2R1 DAZAP1 DCAF13 DCLRE1C DCN DDI1 DDIT4 DDN DDX1 DDX5 DDX52 DEFB108B DEFB119 DEGS1 DET1 DHODH DHRS11 DHRS13 DHX15 DIP2B DIS3L DIS3L2 DIXDC1 DND1 DNMT1 DOK4 DPP7 DPPA5 DPYS DSTN DTNB DYNC1H1 EBI3 EBLN1 EBP ECI1 EDF1 EFCAB7 EFCC1 EGFL6 EID1 EIF3F EIF4B EIF4EBP3 EIF6 ELF2 ELL3 ELMO3 EMILIN3 EML6 ENDOV ENGASE EPM2AIP1 ERVV-2 ESPNL EVI2B EXOC1 EXOC7 EXT1 F7 FABP12 FAM120B FAM124A FAM161A FAM163B FAM186A FAM186B FAM217A FAM219B FAM86B1 FAM89B FANCG FBXL2 FBXL20 FBXW10B FBXW11 FBXW12 FBXW5 FDXACB1 FEM1A FEM1C FGF3 FIMP1 FLNA FLNB FMO3 FNDC11 FNDC3B FOLR3 FOSB FOXP4 FRG1 FUBP1 FZD1 GABPB2 GABRG3 GALNTL6 GAPT GAR1 GARNL3 GATA5 GATD3 GDAP2 GDI1 GDPD1 GDPD3 GEMIN2 GGA3 GINS1 GLO1 GML GNAT2 GNG12 GP9 GPC1 GPR61 GPR88 GPX4 GRAMD1A GRB2 GRHPR GRN GRPEL1 GSK3B GSTA5 GTF2E2 GTF2F1 GTF2H1 GTF3C3 GYS1 H2AC20 H2AC4 H2AC7 H2BC14 H2BC3 H3-3B H3C1 H3C2 H3C6 H4C1 H4C16 HACL1 HCAR3 HCN1 HDGFL1 HEXB HEXD HIGD2B HLA-B HLCS HM13 HNRNPA1 HNRNPR HOXA2 HOXB13 HOXD9 HS3ST3A1 HS6ST2 HSP90AB1 HSPB7 HYCC1 ICOSLG IDH2 IFI27L2 IFI35 IFI44 IFNA7 IFT88 IGF2BP2 IGF2R IGSF9 IL1RAP IL2 IL6ST IMPG2 INF2 INHBC INPP4A IPO9 IQCK IQGAP1 IQGAP2 ISG20 ITGAE ITGB4 ITGB8 ITPA IWS1 JDP2 JKAMP JUN JUP KATNAL2 KATNBL1 KBTBD4 KCNJ6 KCNMB2 KCTD19 KDR KGD4 KIAA0232 KICS2 KIF18A KIF7 KLF1 KLF3 KLHL10 KLHL11 KLHL28 KRCC1 KRT222 KRT72 KRT73 KRT78 KRT83 KRTAP10-4 KRTAP10-9 KRTAP20-3 KRTAP4-3 LACC1 LAIR1 LAMTOR1 LAPTM5 LAX1 LEFTY1 LEPROTL1 LHFPL3 LILRA2 LIPH LIX1 LMO7 LMOD1 LONRF1 LPCAT3 LRBA LRP5 LRPPRC LRRC10 LRRC32 LRRC7 LRRK1 LSM4 LSM5 LSM7 LTA LTB LYPD3 LYPD4 M6PR MACO1 MAGED1 MAP1LC3B MAP2 MAP3K1 MAPK8IP1 MAS1L MAT2A MBOAT1 MBOAT2 MC4R MCPH1 MDP1 MED12 MED16 MED25 MEGF8 METTL13 MGAT2 MICU2 MIMS1 MIP MLLT10 MMD2 MPND MPZ MROH2B MRPL4 MS4A13 MSANTD2 MSH3 MSH6 MSX1 MTHFS MTMR2 MTMR4 MTPN MTRES1 MTURN MUC22 MXD3 MYH10 MYH14 MYH9 MYL6 MYOZ3 MYPN MYRIP NALF2 NAPB NAV1 NCAPH NCBP3 NCKAP1 NDST1 NDUFA11 NDUFS1 NECAB2 NECAP1 NEK11 NFATC4 NFIC NGLY1 NIFK NIPSNAP2 NKRF NKTR NME2 NMNAT2 NOB1 NOL4L NOL8 NOP10 NOP16 NPC1 NPTN NRARP NRBP1 NRF1 NRROS NSF NSMF NT5M NTN1 NUBPL NUP133 NUP43 NUTF2 NXT1 OBP2A OCA2 OLFM1 OPRPN OR10AD1 OR1A1 OR1G1 OR1N2 OR2M5 OR51I2 OR52N1 OR6C74 OR8B12 OR9Q2 OSCAR OSCP1 OSGIN2 OXSM P4HA3 PAK1IP1 PAPSS1 PARD3 PCDHGA5 PCLO PCYOX1 PDAP1 PDC PDCD6 PDE5A PDLIM1 PDZK1 PELI2 PEX12 PEX14 PEX16 PEX5L PEX6 PF4 PFDN2 PFKFB3 PGLYRP4 PGRMC2 PHGDH PIGK PIGL PIGW PIK3CD PIK3IP1 PKD2 PKIA PKIB PLAAT1 PLD2 PLD3 PLEKHA5 PLEKHO1 PLPBP PLSCR4 PMVK PNN PNPLA1 POFUT1 POLE2 POLR1B POLR1D POLR2C POMZP3 POU4F1 PRELID1 PRKACA PRKAG2 PRKCSH PRKD1 PRKG2 PRMT3 PROX1 PRPF3 PRRG1 PSD3 PSMA6 PSMB4 PSMB6 PSME1 PTGES3L-AARSD1 PTGR2 PWP2 PYM1 R3HCC1L RAB2A RAB32 RAB37 RAB4A RAB9B RABL3 RAD23B RADX RANBP3 RAP1B RAVER1 RBBP7 RBM34 RBMS2 RBMX2 RD3L REC114 REG3A RER1 RESF1 RETNLB RFC2 RFWD3 RGS6 RNASE13 RNASE2 RNF14 RNF220 RNF26 RNF32 RNPS1 RPL36A RPLP0 RPN1 RPP14 RPRD1A RPS11 RPS12 RPS21 RPS3A RRM2 RRP1 RRP12 RSPH3 RTF1 RTL5 RUVBL2 SACK1E SAP30BP SARM1 SAT2 SAV1 SAXO5 SBF2 SCAMP4 SCGB3A2 SCN11A SCN2B SCRN1 SDE2 SDR42E1 SEC14L6 SECISBP2L SEMA3D SEMA5B SERPINA3 SERPINA4 SERPINB1 SERPINE2 SERPINE3 SESN1 SFI1 SFN SGCD SH2D2A SHISA6 SIAE SIRT7 SKA1 SLAIN2 SLC17A3 SLC1A6 SLC25A23 SLC25A38 SLC29A3 SLC35E3 SLC35G2 SLC39A5 SLC3A2 SLC46A3 SLC52A2 SLC6A1 SLC7A11 SLC7A6OS SLC8A3 SLCO1C1 SLFN14 SMAD4 SMIM9 SMYD2 SND1 SNN SNRK SNRPB2 SNX10 SNX12 SOAT2 SPATA21 SPCS2 SPHKAP SPINT3 SPO11 SPTSSA SQLE SRRM5 SRSF6 SS18 ST6GALNAC3 STAM2 STAT3 STK16 STK17A STK3 STK32C STMN3 STMN4 STPG2 SULF1 SUPT16H SYCP1 SYNE2 SYT5 TADA2A TAF9 TAGLN TAL2 TAPT1 TARM1 TAS2R41 TAX1BP3 TBC1D13 TBC1D14 TBX18 TCEA3 TCEAL9 TCF20 TCF4 TCTN3 TEAD2 TEX47 TFAP2C TGFBR2 TGIF1 THAP12 THSD7B TIMM17B TLE4 TLN1 TM2D2 TM2D3 TM9SF4 TMC4 TMCO5A TMED1 TMED4 TMEM101 TMEM102 TMEM168 TMEM177 TMEM219 TMEM270 TMEM41A TMEM44 TMEM88 TMEM97 TMPRSS11D TMPRSS3 TMPRSS4 TMX2 TNC TNFAIP2 TNFRSF17 TNMD TNN TNPO3 TNRC6B TNXB TOMM22 TOMM5 TOMM6 TOX4 TPI1 TRA2A TRAF1 TRHR TRIB1 TRIM47 TRIM69 TRPT1 TSACC TSR1 TSSC4 TTC17 TTC4 TTF2 TTLL11 TTLL2 TWIST2 TXN TXNDC9 TXNRD1 TYROBP UBAC1 UBAC2 UBE2D2 UBE2E1 UBE3C UBL4B UBP1 UBR4 UBXN2A UCHL1 UCMA UGDH UNC50 UQCRB URB2 USP18 USP19 UTP25 UTS2B VBP1 VCP VPS18 VPS35 WDFY1 WDR20 WDR44 WDR7 WDR70 WDR87 WFDC1 WFDC3 WFDC8 WNT9A XPOT YARS1 YPEL1 ZBED4 ZBTB44 ZBTB8A ZC3H7B ZCCHC14 ZCCHC4 ZDHHC23 ZDHHC4 ZEB1 ZFP30 ZFP62 ZFP90 ZFTRAF1 ZMAT1 ZNF10 ZNF155 ZNF160 ZNF180 ZNF181 ZNF182 ZNF20 ZNF221 ZNF23 ZNF280A ZNF280D ZNF296 ZNF317 ZNF407 ZNF419 ZNF446 ZNF449 ZNF484 ZNF506 ZNF543 ZNF547 ZNF565 ZNF606 ZNF639 ZNF653 ZNF678 ZNF691 ZNF697 ZNF749 ZNF766 ZNF865 ZPR1 ZRANB1

Column: 41598_2025_21123_MOESM3_ESM.xlsx-Sheet1-necrosis
Genes (117): ACE ADAM17 ADAR ADIPOQ BAX BCL2 BIRC2 BIRC3 CASP1 CASP3 CASP8 CCL2 CD27 CD40 CD40LG CD70 CFLAR CHUK COL2A1 CRP CSF1 CSF2 CXCL8 CYCS EDAR FADD FAS FASLG HLA-B HLA-DRB1 HMGB1 ICAM1 IFNA1 IFNG IL10 IL17A IL18 IL1A IL1B IL1R1 IL1RN IL2 IL4 IL4I1 IL6 LEP LOX LTA LTB LTBR MAPK14 MAPK8 MMP9 MT-ATP6 MYH11 MYLK NFKB1 NFKBIA NOS2 NUP62 PTGS2 RELT RIPK1 RIPK3 SELE SLC25A19 SMAD3 TGFB1 TLR2 TLR4 TNF TNFAIP1 TNFAIP2 TNFAIP3 TNFAIP6 TNFRSF10A TNFRSF10B TNFRSF10C TNFRSF10D TNFRSF11A TNFRSF11B TNFRSF12A TNFRSF13B TNFRSF13C TNFRSF14 TNFRSF17 TNFRSF18 TNFRSF19 TNFRSF1A TNFRSF1B TNFRSF21 TNFRSF25 TNFRSF4 TNFRSF6B TNFRSF8 TNFRSF9 TNFSF10 TNFSF11 TNFSF12 TNFSF13 TNFSF13B TNFSF14 TNFSF15 TNFSF18 TNFSF4 TNFSF8 TNFSF9 TP53 TRADD TRAF1 TRAF2 TRAF3 TRAF5 TRAF6 TRPV4 VCAM1 XIAP

Column: 41598_2025_21123_MOESM3_ESM.xlsx-Sheet1-mitoptosis
Genes (28): AIFM1 ATG12 ATG14 ATG5 CSNK2A2 CSNK2B FUNDC1 LONP1 MAP1LC3A MAP1LC3B MFN1 MFN2 PGAM5 PINK1 PRKN RPS27A SQSTM1 SRC TIMM8A TOMM20 TOMM22 TOMM40 TOMM70 UBA52 UBB UBC ULK1 VDAC1
